Gene lists read by software from the paper's tables and supplementary files (Rummagene). Names were converted to human gene symbols, whatever the organism studied; row order is not kept.

Genes (7): CEBPE IRF3 MEF2A MEF2C POU5F1 PPARG SPI1
Column: v1.xml-TABLE_1-TF

Genes (13): BLK CD180 CD19 CEBPE FCRLA IRF3 MEF2A MEF2C POU5F1 PPARG SPI1 SPIB TNFRSF13C
Column: DataSheet1.pdf-1-Gene

Paper: PMC13731356
